Gene lists read by software from the paper's tables and supplementary files (Rummagene). Names were converted to human gene symbols, whatever the organism studied; row order is not kept.

Genes (10): CYP19A1, ESR1, ESR2, FSHR, KCNK18, LTA, NRIP1, RAMP1, SYNE1, TNF
Column: 1129-2377-15-62.nxml--Unnamed_2
Caption: us to identify and subsequently to delete 6 SNPs for violating the Hardy/Weinberg equilibrium (rs**1**)  Association analysisGeneFSHRRAMP1LTATNFSYNE1ESR1KCNK18PgRESR2CYP19A1NRIP1MIR890

Paper: PMC4196204
